Paper: PMC12110025
Gene lists read by software from the paper's tables and supplementary files (Rummagene). Names were converted to human gene symbols, whatever the organism studied; row order is not kept.

Column: cancers-17-01601.nxml-Table_3-RBP
Genes (13): STRBP RBFOX2 MSI2 ZFR LIN28B RBM10 FUS QKI IGF2BP1 BICC1 MEX3A IGF2BP2 IGF2BP3
